Gene lists read by software from the paper's tables and supplementary files (Rummagene). Names were converted to human gene symbols, whatever the organism studied; row order is not kept.

Genes (2026): A1BG, A2M, AAAS, AAK1, AAMP, AARS1, AARS2, AASDHPPT, ABAT, ABCC4, ABCD3, ABCE1, ABCF1, ABCF2, ABCF3, ABHD10, ABHD11, ABHD14B, ABLIM1, ACAA1, ACAA2, ACAD8, ACAD9, ACADM, ACADVL, ACAT1, ACLY, ACO1, ACOT2, ACOT7, ACOT9, ACOX1, ACP1, ACP2, ACSL1, ACSL3, ACSS2, ACTA1, ACTA2, ACTB, ACTG1, ACTG2, ACTL6A, ACTN1, ACTN2, ACTN3, ACTN4, ACTR10, ACTR1A, ACTR1B, ACTR2, ACTR3, ACTR3B, ACY1, ADAM10, ADAM17, ADAR, ADD1, ADD3, ADH1A, ADH1B, ADH1C, ADH5, ADK, ADNP, ADPGK, ADPRS, ADSL, ADSS2, AEBP1, AFAP1L2, AFG3L2, AFM, AGK, AGL, AGPAT5, AGPS, AGRN, AGT, AHCY, AHNAK, AHNAK2, AHSA1, AHSG, AIF1, AIFM1, AK1, AK2, AK3, AKAP12, AKAP8, AKAP8L, AKR1A1, AKR1C1, AKR1C3, AKR7A2, AKT1, ALB, ALCAM, ALDH16A1, ALDH18A1, ALDH1A1, ALDH2, ALDH3A2, ALDH4A1, ALDH5A1, ALDH6A1, ALDH7A1, ALDH9A1, ALDOA, ALDOC, ALG2, ALG5, ALOX5, AMPD2, ANAPC7, ANK1, ANK3, ANKFY1, ANKS1A, ANP32B, ANP32E, ANXA1, ANXA11, ANXA2, ANXA5, ANXA7, AOC3, AP1B1, AP1G1, AP1M1, AP1M2, AP2A1, AP2A2, AP2B1, AP2M1, AP2S1, AP3B1, AP3D1, APEH, APEX1, API5, APOA1, APOA2, APOB, APOC1, APOH, APOL2, APOOL, APP, APPL1, APRT, ARCN1, ARF1, ARF3, ARF4, ARFGAP3, ARFGEF2, ARFIP1, ARHGAP17, ARHGDIA, ARHGDIB, ARHGEF2, ARHGEF6, ARHGEF7, ARID1A, ARIH1, ARL3, ARL6IP5, ARL8A, ARMC10, ARMCX3, ARPC1A, ARPC1B, ARPC2, ARPC4, ARPC5L, ARSA, ASAH1, ASCC3, ASH2L, ASL, ASNS, ASRGL1, ASS1, ATAD1, ATAD3A, ATAD3B, ATIC, ATP12A, ATP13A1, ATP1A1, ATP1A2, ATP1A3, ATP1A4, ATP1B1, ATP1B3, ATP2A1, ATP2A2, ATP2B1, ATP2B2, ATP2B3, ATP2B4, ATP5F1A, ATP5F1B, ATP5F1C, ATP5F1D, ATP5IF1, ATP5ME, ATP5MG, ATP5PB, ATP5PD, ATP5PF, ATP6V0A1, ATP6V0D1, ATP6V1A, ATP6V1B1, ATP6V1B2, ATP6V1C1, ATP6V1E1, ATP6V1G1, ATPAF1, ATXN10, ATXN2L, AZGP1, B2M, BAG5, BAIAP2, BANF1, BCAM, BCAP31, BCAT1, BCAT2, BCCIP, BCKDHA, BCKDHB, BCKDK, BCL2L13, BCLAF1, BCS1L, BDH1, BDH2, BGN, BIN2, BIRC6, BKGD, BLMH, BLVRA, BOP1, BPHL, BPNT1, BRD3, BRD4, BSDC1, BSG, BTF3, BTF3L4, BUB3, BUD31, BZW1, C11orf58, C11orf68, C1QA, C1QB, C1QBP, C1QC, C1S, C2, C3, C4BPA, C5, C6, C7, C8A, C8B, C8G, C9, CA1, CA2, CAB39, CACYBP, CAD, CADM1, CALD1, CALR, CALU, CAMK1D, CAMK2A, CAMK2B, CAMK2D, CAND1, CAND2, CANX, CAP1, CAP2, CAPN1, CAPN2, CAPN5, CAPNS1, CAPRIN1, CAPS, CAPZA1, CAPZA2, CAPZB, CARHSP1, CARM1, CARS1, CARS2, CASK, CASP1, CASP3, CASP6, CAST, CAV1, CAVIN1, CAVIN2, CBR1, CBR3, CBR4, CBX1, CBX3, CBX5, CC2D1A, CCDC124, CCDC25, CCDC47, CCDC6, CCDC90B, CCDC91, CCT2, CCT3, CCT4, CCT5, CCT6A, CCT7, CCT8, CD109, CD14, CD151, CD163, CD2AP, CD44, CD46, CD55, CD59, CD74, CD81, CD9, CDC23, CDC37, CDC42, CDC42BPA, CDC42BPB, CDC42EP4, CDC73, CDH1, CDH11, CDH2, CDH6, CDK2, CDK4, CDK5, CDK5RAP3, CDKN2AIP, CDS2, CDV3, CELSR2, CERT1, CETN2, CFB, CFH, CFHR1, CFHR2, CFL1, CGN, CHCHD3, CHD3, CHD4, CHD5, CHERP, CHI3L1, CHID1, CHMP1B, CHMP4A, CHMP4B, CHMP5, CHORDC1, CIAPIN1, CIB1, CISD1, CISD2, CKAP4, CKAP5, CKB, CKMT1A, CLASP1, CLASP2, CLDN3, CLEC3B, CLIC1, CLIC4, CLINT1, CLMN, CLNS1A, CLPP, CLPTM1L, CLTA, CLTB, CLTC, CLTCL1, CMAS, CMBL, CNDP2, CNIH4, CNN1, CNN2, CNN3, COG2, COG3, COG4, COG5, COL11A1, COL12A1, COL14A1, COL15A1, COL18A1, COL1A1, COL1A2, COL2A1, COL3A1, COL4A1, COL4A2, COL5A1, COL5A2, COL6A1, COL6A2, COL6A3, COL8A1, COMP, COPA, COPB1, COPB2, COPE, COPS2, COPS4, COQ5, COQ9, CORO1A, CORO1B, CORO1C, CORO6, COTL1, COX17, COX4I1, COX5B, COX6B1, COX6C, COX7A2, COX7C, CP, CPNE1, CPNE3, CPSF1, CPSF2, CPSF3, CPT2, CPVL, CRABP1, CRABP2, CRELD1, CRIP1, CRIP2, CRK, CRKL, CRMP1, CRNKL1, CRP, CRTAP, CRYAB, CRYZ, CS, CSDE1, CSE1L, CSK, CSNK1A1, CSNK1D, CSNK2A1, CSRP2, CSTB, CTBP1, CTBP2, CTHRC1, CTNNA1, CTNNA2, CTNNB1, CTNNBL1, CTNND1, CTPS2, CTSA, CTSB, CTSC, CTSD, CTSG, CTSS, CTSZ, CTTN, CUL1, CUL2, CUL3, CUL4A, CUL4B, CUL5, CUL7, CUTA, CXADR, CXorf38, CYB5A, CYB5B, CYB5R1, CYBB, CYC1, CYCS, CYP51A1, CYRIA, DAB2, DAD1, DAG1, DAP3, DARS1, DARS2, DAXX, DBI, DBN1, DBNL, DBR1, DBT, DCK, DCN, DCPS, DCTD, DCTN1, DCTN3, DCUN1D1, DCXR, DDAH1, DDAH2, DDB1, DDI2, DDOST, DDR1, DDX1, DDX17, DDX18, DDX19A, DDX19B, DDX21, DDX23, DDX27, DDX3X, DDX42, DDX46, DDX47, DDX5, DDX50, DDX51, DDX52, DDX54, DDX56, DDX6, DEF6, DEFA3, DENR, DES, DFFA, DGLUCY, DHCR24, DHCR7, DHPS, DHRS4, DHTKD1, DHX15, DHX36, DHX38, DHX9, DIABLO, DIAPH1, DKC1, DLAT, DLD, DLG1, DLGAP4, DLST, DNAJA1, DNAJA2, DNAJA3, DNAJB1, DNAJB11, DNAJB6, DNAJC10, DNAJC11, DNAJC19, DNAJC3, DNAJC7, DNAJC8, DNASE2, DNM1, DNM1L, DNM2, DNMT1, DNPEP, DNTTIP2, DOCK1, DOCK2, DOCK8, DPF2, DPM1, DPP3, DPP7, DPT, DPYD, DPYSL2, DRG1, DSC2, DSG2, DSP, DTX3L, DTYMK, DUSP23, DUSP3, DUT, DYNC1H1, DYNC1LI1, DYNLRB1, EBNA1BP2, ECH1, ECHDC1, ECHS1, ECM1, ECPAS, EDC3, EDC4, EDF1, EEA1, EEF1A1, EEF1B2, EEF1D, EEF1E1, EEF1G, EEF2, EEFSEC, EFEMP1, EFEMP2, EFHD1, EFTUD2, EGLN1, EHD1, EHD2, EHD3, EHHADH, EIF1AX, EIF2AK2, EIF2B1, EIF2B2, EIF2B3, EIF2S1, EIF2S2, EIF2S3, EIF3A, EIF3B, EIF3D, EIF3E, EIF3F, EIF3G, EIF3H, EIF3J, EIF3M, EIF4A1, EIF4A2, EIF4B, EIF4E, EIF4G1, EIF4G2, EIF4H, EIF5, EIF5A, EIF5AL1, EIF5B, ELAVL1, ELMO1, ELMO2, ELMOD2, ELOA, ELOC, ELP1, ELP3, EMD, EMG1, EMILIN1, EMILIN2, EML2, EML3, EML4, ENAH, ENDOD1, ENO1, ENO2, ENO3, ENPP4, ENY2, EPB41L1, EPB41L2, EPHX1, EPM2AIP1, EPRS1, EPS15L1, EPS8L1, EPS8L2, ERBIN, ERGIC1, ERGIC2, ERGIC3, ERLIN1, ERLIN2, ERMP1, ERO1A, ERP29, ESD, ETF1, ETFA, ETFB, ETFDH, ETHE1, EVL, EVPL, EXOC4, EXOC6B, EXOSC10, EXOSC9, F11R, F2, F9, FABP3, FAF1, FAH, FAHD1, FAHD2A, FAM114A1, FAM120A, FAM3C, FAM50A, FAP, FARSA, FARSB, FASN, FBL, FBLN1, FBLN2, FBLN5, FBN1, FBN2, FBN3, FBXO21, FCER1G, FCSK, FDFT1, FDPS, FDX1, FDXR, FECH, FEN1, FGA, FGB, FGG, FGR, FH, FHIT, FHL3, FIP1L1, FIS1, FKBP10, FKBP11, FKBP1A, FKBP2, FKBP4, FKBP7, FKBP8, FKBP9, FLAD1, FLII, FLNA, FLNC, FLOT1, FLOT2, FMNL1, FMNL2, FMNL3, FMOD, FMR1, FN1, FN3KRP, FNBP1L, FNDC3B, FNTA, FOLR2, FOXK1, FOXRED1, FRG1, FTH1, FTSJ3, FUBP1, FUCA1, FUCA2, FXR1, FXR2, FYCO1, G3BP1, G3BP2, G6PD, GAA, GAK, GALE, GALK1, GALNT2, GALNT3, GALNT7, GANAB, GAPDH, GAPVD1, GART, GATAD2A, GATD3, GBA1, GBE1, GBF1, GBP1, GBP2, GBP3, GBP5, GC, GCA, GCDH, GCLC, GCLM, GCN1, GCSH, GDI1, GDI2, GEMIN5, GET3, GFAP, GFM1, GFPT1, GGPS1, GIMAP4, GIPC1, GLA, GLB1, GLDC, GLO1, GLOD4, GLRX, GLRX3, GLS, GLUD1, GLUD2, GM2A, GMDS, GMFG, GMPPA, GMPR, GMPR2, GMPS, GNA13, GNAI1, GNAI2, GNAI3, GNAO1, GNAS, GNL1, GNL2, GNL3, GNPAT, GNPDA1, GNPDA2, GNPNAT1, GNS, GOLGA2, GOLGA3, GOLGA5, GOLM1, GOLPH3, GOLPH3L, GON7, GOT1, GOT2, GPC4, GPD1L, GPD2, GPHN, GPI, GPX1, GPX4, GPX7, GRB7, GRHPR, GRN, GRPEL1, GRSF1, GRWD1, GSK3A, GSK3B, GSPT1, GSPT2, GSR, GSTA2, GSTK1, GSTM1, GSTM2, GSTM3, GSTM4, GSTP1, GTF2I, GTF3C3, GTF3C5, GTPBP1, GTPBP4, GYS1, H1-0, H1-1, H1-10, H1-2, H1-3, H1-4, H1-5, H1-6, H2AZ2, H3-3B, H3-4, H3C12, H4C16, HACD3, HACL2, HADH, HADHA, HADHB, HAGH, HARS1, HARS2, HAT1, HBB, HBD, HBE1, HBG1, HBG2, HBS1L, HBZ, HCCS, HCK, HDAC1, HDAC2, HDGF, HDHD2, HDHD3, HDLBP, HEATR1, HEBP2, HERC4, HEXA, HEXB, HIBADH, HIBCH, HINT1, HINT2, HIP1, HK1, HK2, HKDC1, HLA-A, HLA-B, HLA-C, HLA-DPA1, HLA-DPB1, HLA-DRA, HLA-E, HM13, HMGA1, HMGA2, HMGB1, HMGB3, HMGCL, HMGCS1, HMGN2, HMGN4, HMOX2, HNMT, HNRNPA0, HNRNPA1, HNRNPA2B1, HNRNPC, HNRNPL, HNRNPR, HNRNPU, HOOK1, HP, HP1BP3, HPCAL1, HPF1, HPR, HPRT1, HPX, HRG, HSBP1, HSD17B10, HSD17B4, HSD17B8, HSDL2, HSP90AA1, HSP90AB1, HSP90B1, HSPA14, HSPA1L, HSPA4, HSPA5, HSPA6, HSPA8, HSPA9, HSPB1, HSPBP1, HSPD1, HSPE1, HSPG2, HSPH1, HTATSF1, HUWE1, HYOU1, IAH1, IARS1, IARS2, ICAM1, IDE, IDH1, IDH2, IDH3A, IDH3B, IDH3G, IDI1, IFI16, IFI35, IFIT1, IFIT2, IFIT3, IFIT5, IGF2BP1, IGF2BP2, IGF2BP3, IGFBP2, IK, IL4I1, ILF2, ILF3, ILK, ILKAP, IMMT, IMPDH2, INA, IPO4, IPO7, IPO8, IPO9, IQGAP1, IQGAP3, IRF2BP1, IRF2BP2, IRGQ, ISCU, ISG15, ISLR, ISOC1, ISOC2, ITCH, ITGA1, ITGA3, ITGA6, ITGAM, ITGAX, ITGB2, ITGB4, ITIH1, ITIH2, ITIH3, ITIH4, ITPA, ITPR2, ITPR3, IVD, JUP, KARS1, KGD4, KHDRBS1, KHDRBS3, KHSRP, KIF11, KIF13B, KIF1A, KIF2A, KIF5B, KIFC1, KLC4, KLKB1, KNG1, KPNA1, KPNA2, KPNA4, KPNA5, KPNA6, KPNB1, KRAS, KRI1, KRT1, KRT13, KRT14, KRT15, KRT16, KRT17, KRT18, KRT19, KRT2, KRT20, KRT23, KRT3, KRT4, KRT5, KRT6A, KRT7, KRT72, KRT75, KYAT3, KYNU, L2HGDH, LACTB2, LAD1, LAMA3, LAMA4, LAMA5, LAMB1, LAMB2, LAMB3, LAMC1, LAMC2, LANCL2, LARP1, LARP7, LARS1, LAS1L, LBP, LBR, LCMT1, LCN2, LCP1, LDHA, LDHB, LEMD2, LETM1, LGALS1, LGALS3, LGALS9, LGMN, LHPP, LIG1, LIG3, LIMS1, LIMS2, LIN7C, LIPA, LMAN1, LMAN2, LMAN2L, LMNA, LMNB2, LNPEP, LONP1, LRATD2, LRBA, LRG1, LRP1, LRPAP1, LRPPRC, LRRC47, LRRC57, LRRC59, LRRFIP1, LRRFIP2, LSM14A, LSM14B, LSP1, LSR, LSS, LTA4H, LTBP1, LTBP2, LTF, LUM, LUZP1, LXN, LYAR, LYPLA1, LYPLA2, LYZ, LZIC, LZTFL1, M6PR, MACF1, MACROD1, MACROH2A1, MACROH2A2, MAGED2, MAN2C1, MAOA, MAOB, MAP1S, MAP2K1, MAP7, MAPK1, MAPK3, MAPRE1, MARK2, MAT2A, MAT2B, MATR3, MBD1, MCAM, MCCC1, MCCC2, MCM2, MCM3, MCM4, MCM5, MCM6, MCM7, MDH2, ME2, MECP2, MEIS1, MEIS2, MELTF, MEMO1, METAP1, METAP2, MFN1, MFN2, MIF, MIX23, MKI67, MMP14, MMP2, MMS19, MNDA, MOV10, MPHOSPH10, MPI, MPO, MPP1, MPST, MPV17, MRC2, MRE11, MRPL11, MRPL12, MRPL15, MRPL18, MRPL19, MRPL24, MRPL37, MRPL39, MRPL41, MRPL45, MRPL47, MRPS15, MRPS17, MRPS22, MRPS23, MRPS25, MRPS31, MRPS35, MRPS5, MRTO4, MSH2, MSH6, MSI1, MSLN, MSN, MSRA, MT1E, MT1G, MT1H, MT1M, MT1X, MTA1, MTA3, MTAP, MTCH2, MTDH, MTHFD1, MTHFD1L, MTHFD2, MTM1, MTMR12, MTREX, MTX1, MTX2, MUC1, MUC16, MVD, MVP, MX1, MX2, MXRA5, MYBBP1A, MYDGF, MYEF2, MYG1, MYH10, MYH11, MYH9, MYL6, MYLK, MYO1A, MYO1B, MYO1E, MYO1F, MYO5B, NADSYN1, NANS, NAP1L1, NAP1L4, NAPA, NAPG, NARS1, NASP, NAT10, NAXE, NBEA, NBN, NCAM1, NCBP1, NCF1, NCK1, NCLN, NCOA5, NDRG1, NDRG3, NDUFA10, NDUFA12, NDUFA13, NDUFA5, NDUFA6, NDUFA7, NDUFA8, NDUFA9, NDUFAB1, NDUFB10, NDUFB4, NDUFB5, NDUFB7, NDUFB9, NDUFS1, NDUFS3, NDUFS4, NDUFS5, NDUFS7, NDUFV1, NEFH, NEFM, NEK9, NENF, NEXN, NF2, NFIA, NFIC, NFU1, NFYB, NHLRC2, NIBAN1, NIBAN2, NID1, NID2, NIF3L1, NIP7, NIPBL, NIPSNAP1, NIPSNAP2, NIT1, NIT2, NLRX1, NME1, NMI, NMT1, NNMT, NNT, NOC2L, NOC3L, NOL11, NOL9, NOLC1, NOMO1, NONO, NOSIP, NPC2, NPEPPS, NPLOC4, NPM1, NRAS, NRDC, NSDHL, NSF, NSMCE4A, NSUN2, NUB1, NUCB1, NUCB2, NUCKS1, NUCLEOLIN, NUDC, NUDCD1, NUDCD3, NUDT21, NUDT5, NUMA1, NUMB, NUP107, NUP133, NUP153, NUP160, NUP205, NUP35, NUP37, NUP93, NUP98, NUTF2, OAS2, OAS3, OCIAD1, OGA, OGDH, OGDHL, OGFR, OGN, OLA1, OLFML1, OLFML3, OPA1, OPA3, OPLAH, OPTN, ORM1, ORM2, OS9, OSBP, OSBPL1A, OSGEP, OTUB1, OXSR1, P3H1, P3H3, P4HA1, P4HA2, P4HB, PA2G4, PABPC4, PACS1, PACSIN2, PAFAH1B1, PAFAH1B2, PAFAH1B3, PAICS, PAIP1, PAK1, PAK2, PAK3, PAK4, PALLD, PANK4, PAPSS1, PARD3, PARD6B, PARL, PARN, PARP14, PARP4, PAWR, PAX8, PAXX, PBX1, PCBP1, PCCA, PCK1, PCM1, PCNA, PCNP, PCOLCE, PCYOX1, PCYT1A, PCYT2, PDCD10, PDCD11, PDCD5, PDCD6, PDCD6IP, PDHA1, PDHB, PDHX, PDIA3, PDIA4, PDLIM1, PDLIM2, PDLIM3, PDLIM5, PDLIM7, PDPR, PDS5A, PDS5B, PDXDC1, PDXK, PDZD11, PEA15, PEBP1, PEF1, PEPD, PES1, PEX11B, PEX14, PFDN5, PFDN6, PFKL, PFKM, PFKP, PFN1, PGAM1, PGAM2, PGD, PGK1, PGK2, PGLS, PGM3, PGRMC1, PHB1, PHF5A, PHGDH, PHKB, PHPT1, PIGS, PIGT, PIN1, PITPNA, PITPNB, PKLR, PKP2, PKP3, PLAA, PLD3, PLG, PLOD1, PLOD3, PLS3, PMPCA, PMPCB, PMVK, PNKP, PNN, PNPLA6, PNPO, PNPT1, PODXL, POFUT1, POLB, POLDIP3, POLR2A, POLR3A, POR, PPA1, PPA2, PPAT, PPBP, PPCS, PPIA, PPIB, PPIE, PPIG, PPIL1, PPL, PPME1, PPOX, PPP1CA, PPP1CB, PPP1R2, PPP1R7, PPP2R1A, PPP2R2A, PPP2R2D, PPP2R5D, PPP3CA, PPP4R1, PPP4R2, PPP5C, PRCP, PRDX1, PRDX3, PRDX6, PREP, PRKAA1, PRKACA, PRKACB, PRKAG1, PRKAR2A, PRKCD, PRKCSH, PRKDC, PRKRA, PRMT1, PRMT5, PRPF19, PRPF3, PRPF40A, PRPF6, PRPF8, PRPH, PRPS1, PRPS1L1, PRPS2, PRRC1, PRTN3, PRUNE1, PSAP, PSMA1, PSMA3, PSMA5, PSMA7, PSMA8, PSMB10, PSMB5, PSMB6, PSMB8, PSMB9, PSMC1, PSMC2, PSMC3, PSMC5, PSMD1, PSMD11, PSMD13, PSMD14, PSMD2, PSMD5, PSMD9, PSME1, PSME3, PTER, PTGES2, PTGES3, PTGS1, PTK2, PTK7, PTMS, PTP4A2, PTPN11, PTPRC, PTPRD, PTPRF, PTPRS, PTRH2, PUF60, PUM1, PUM3, PUS1, PUS7, PWP2, PYCARD, PYCR1, PYCR3, PYGB, PYGL, PYGM, QNG1, RAB11A, RAB11B, RAB14, RAB21, RAB2A, RAB2B, RAB34, RAB3D, RAB3GAP1, RAB6A, RAB6B, RABGAP1, RAC1, RAC2, RAC3, RAD21, RAD23A, RAD23B, RAD50, RAN, RANBP1, RANBP2, RANBP3, RANBP6, RAP1A, RAP1B, RAP2A, RAP2B, RB1, RBBP4, RBBP7, RBBP9, RBM12, RBM14, RBM25, RBM26, RBM27, RBM28, RBM39, RBM4, RBMS1, RBMX, RBP4, RCC1, RCC2, RCN3, RCOR1, RDH11, REEP5, RELCH, RER1, REXO2, RFC2, RFC3, RFC4, RHEB, RHOA, RHOB, RHOC, RHOQ, RHPN2, RIC8A, RIGI, RIOX2, RNMT, RPA1, RPA2, RPL10A, RPL12, RPL13, RPL13A, RPL18, RPL23A, RPL26, RPL26L1, RPL27A, RPL28, RPL4, RPL6, RPL7A, RPL7L1, RPLP0, RPN1, RPN2, RPS11, RPS13, RPS19, RPS2, RPS27, RPS27L, RPS3A, RPS4X, RPS4Y1, RPS6, RPS6KA1, RRAGA, RRAGB, RRBP1, RRP1, RRP1B, RRP9, RSF1, RSL1D1, RSU1, RTF1, RTRAF, RUFY1, RUSF1, RUVBL1, S100A1, S100A11, S100A13, S100A14, S100A16, S100A2, S100A6, S100A8, SAE1, SAMD9, SARS2, SART3, SCAMP1, SCARB2, SCFD1, SCO1, SCO2, SCP2, SCRIB, SCYL2, SDCBP, SDF2L1, SDHA, SDHB, SEC16A, SEC23A, SEC23B, SEC23IP, SEC24B, SEC24D, SEC61A1, SEC61A2, SEC61B, SEL1L, SELENOH, SEPHS1, SEPTIN11, SEPTIN4, SEPTIN6, SEPTIN7, SERPINA1, SERPINA4, SERPINB1, SERPINH1, SET, SF3A3, SF3B2, SF3B3, SFN, SFPQ, SGTA, SH3BGRL3, SH3GLB1, SH3GLB2, SHMT1, SHMT2, SHTN1, SIAE, SIN3A, SLC1A5, SLC25A1, SLC25A10, SLC25A12, SLC25A22, SLC25A24, SLC25A3, SLC25A31, SLC25A4, SLC29A1, SLC34A2, SLC44A2, SLC4A1, SLK, SMARCA1, SMARCB1, SMARCC1, SMARCC2, SMC1A, SMC2, SMC3, SMC4, SMCHD1, SMN1, SNAP23, SNAP29, SNRPA, SNRPA1, SNU13, SNX1, SNX12, SNX2, SNX9, SORD, SPCS2, SPG21, SPINT2, SPTAN1, SRC, SRP14, SRP19, SRP54, SRP68, SRP9, SRPRA, SRRM1, SSR1, SSRP1, ST13, STAG1, STAT1, STAT5A, STAU1, STK10, STK24, STMN1, STOML2, STRAP, STT3A, STXBP2, SUB1, SUCLA2, SUCLG1, SUCLG2, SUGT1, SUPT5H, SUPV3L1, SYNE2, TAGLN, TAGLN3, TAP1, TAP2, TARS2, TATDN1, TBC1D13, TBCB, TBCD, TBL1X, TCEA1, TCP1, TES, TEX10, TFRC, TGFB1I1, TGOLN2, THBS1, THOC1, THOC2, THUMPD1, TIGAR, TIMCC, TIMM13, TIMM50, TIPRL, TJP1, TKFC, TLN1, TM9SF4, TMED10, TMED2, TMED7, TMED9, TMEM33, TMEM87A, TMPO, TMT1A, TNS1, TNS2, TOMM22, TOMM34, TOP1, TOR1AIP1, TPI1, TPM1, TPM2, TPM3, TPP2, TPR, TRAP1, TRIM28, TRIR, TRNT1, TSFM, TSN, TSPO, TST, TUBA1B, TUBA1C, TUBA4A, TUBA8, TUBAL3, TUBB, TUBB2A, TUBB2B, TUBB6, TXLNA, TXN2, TXNL1, TXNRD1, U2AF1, UBAP2, UBE2D2, UBE2N, UBE2O, UBE2Z, UPF2, UQCRC1, UQCRC2, UQCRFS1, UQCRH, USP13, USP14, USP9X, UTP15, UTP18, UTP4, VAC14, VAPA, VDAC1, VPS11, VPS16, VPS25, VPS26A, VPS29, VPS4A, VPS50, VRK1, WBP11, XRCC5, YTHDF2, YWHAB, YWHAE, YWHAG, YWHAH, YWHAQ
Column: 10.1074_M116.060301_mcp.M116.060301-3.xlsx-Table_S9-Table_S9_Ovarian_Cancer_protein_co-expression_network
Caption: Supplemental Data

Genes (2046): ACSL4, ACSS1, ACTA2, ACTB, ACTG1, ACTG2, ACTN2, ACTN3, ACTN4, ACTR1A, ACTR1B, ACTR3, ACTR3B, ACY1, ADD1, ADD3, ADH1B, ADH1C, ADI1, AFDN, AGL, AHCYL1, AHSG, AK2, AKAP8L, AKR1C3, AKR1C4, AKT2, ALB, ALDH4A1, ALDH5A1, ALDOC, AMPD2, ANKS1A, ANXA5, ANXA6, ANXA7, AOC3, AP1G1, AP1M1, AP1M2, AP2A2, AP2B1, AP2M1, AP2S1, AP3D1, AP3M1, APEH, APOA1, APOA2, APOB, APOC3, APOD, APPL1, APRT, ARF3, ARF4, ARFGEF2, ARFIP1, ARHGDIB, ARL3, ARPC1A, ARPC1B, ARPC2, ARPC4, ARPC5, ASNS, ASPN, ASS1, ATAD3B, ATIC, ATP1A1, ATP1A2, ATP1A3, ATP1A4, ATP1B1, ATP1B3, ATP2A2, ATP2A3, ATP2B2, ATP2B3, ATP2B4, ATP4A, ATP5F1B, ATP5F1C, ATP5F1D, ATP5ME, ATP5MG, ATP5PB, ATP5PD, ATP5PF, ATP5PO, ATP6V0D1, ATP6V1B1, ATP6V1B2, ATP6V1C1, ATP6V1E1, ATP6V1G1, ATP6V1H, ATXN2L, AZGP1, BAIAP2, BAX, BCAT1, BCAT2, BCCIP, BCKDHA, BCKDHB, BCL2L13, BDH2, BMP2K, BPHL, BRD3, BRD4, BTF3L4, C1QB, C1QBP, C1QC, C1S, C4BPA, C8A, C8B, C8G, C9, CA1, CA2, CAB39L, CAD, CALR, CALU, CAMK2B, CAMK2D, CAMK2G, CAND2, CAP1, CAP2, CAPN2, CAPNS1, CAPZA2, CAPZB, CARM1, CASK, CASP6, CAV1, CAVIN1, CBR3, CBX5, CCDC6, CCT3, CCT4, CCT5, CCT6A, CCT7, CCT8, CD109, CD163, CD2AP, CD47, CD81, CD9, CDC23, CDC37, CDC42BPB, CDH11, CDH6, CDIPT, CDK5, CDK5RAP3, CDKN2AIP, CFB, CFH, CFHR1, CFHR2, CFHR5, CFI, CGN, CHCHD3, CHD4, CHD5, CHMP4B, CHORDC1, CKAP5, CKMT1A, CKMT2, CLDN3, CLINT1, CLMN, CLPP, CLPTM1L, CLTC, CLTCL1, CNN1, CNN2, CNN3, CNOT12, CNP, COG3, COG4, COG5, COL11A1, COL12A1, COL18A1, COL1A1, COL1A2, COL3A1, COL4A1, COL4A2, COL5A1, COL5A2, COL6A1, COL6A2, COL6A3, COPA, COPB1, COPB2, COPE, COPS4, COPS5, COQ6, COQ9, CORO1A, CORO1B, CORO6, COX17, COX5B, COX6B1, COX6C, COX7A2, COX7C, COXFA4, CP, CPNE2, CPSF3, CPT1A, CPT2, CRABP1, CRABP2, CRIP1, CRIP2, CRKL, CRYZ, CSE1L, CSNK1D, CSTB, CTBP2, CTNNA1, CTNNA2, CTNNB1, CTNND1, CTSD, CTSZ, CTTN, CUL1, CUL3, CUL4B, CUL5, CYB5A, CYB5B, CYB5R1, CYB5R3, CYBB, CYCS, CYRIB, DARS2, DAXX, DBT, DCAKD, DCN, DCPS, DCTD, DCTN1, DCTN3, DCTN6, DCUN1D1, DCXR, DDAH1, DDAH2, DDB1, DDOST, DDR1, DDX1, DDX18, DDX19A, DDX19B, DDX23, DDX24, DDX27, DDX3X, DDX5, DDX50, DDX52, DDX56, DECR1, DEF6, DEFA3, DERA, DHCR24, DHCR7, DHPS, DHRS7, DHX36, DHX38, DHX9, DKC1, DLAT, DLD, DLST, DNAAF5, DNAJA1, DNAJA2, DNAJA3, DNAJB1, DNAJB11, DNAJB6, DNAJC10, DNAJC11, DNAJC19, DNAJC5, DNAJC7, DNAJC8, DNASE2, DNM2, DNMT1, DNPEP, DNTTIP2, DOCK2, DOCK8, DPF2, DPP3, DPT, DPYD, DPYSL2, DPYSL3, DSG2, DSP, DUSP3, DYNC1H1, DYNC1LI1, DYNC1LI2, DYNLRB1, EBNA1BP2, ECHDC3, ECM1, ECPAS, EDC3, EDC4, EEF1D, EEF1E1, EEF1G, EEF2, EEFSEC, EFEMP1, EFEMP2, EFHD2, EFTUD2, EGLN1, EHD2, EHD3, EHD4, EIF1AX, EIF2B1, EIF2B2, EIF2B3, EIF2S1, EIF2S2, EIF2S3, EIF3B, EIF3D, EIF3E, EIF3F, EIF3G, EIF3H, EIF3J, EIF3M, EIF4A1, EIF4A2, EIF4B, EIF4E, EIF4G1, EIF4G2, EIF5, EIF5AL1, EIF5B, ELMO2, ELOA, ELOB, ELOC, ELP1, ELP3, EMD, EMG1, EMILIN1, EML2, EML4, ENAH, ENO1, ENO2, ENO3, ENOPH1, ENPP4, ENTPD1, EPB41L1, EPB41L3, EPHX1, EPRS1, EPS15L1, EPS8L1, EPS8L2, ERGIC1, ERGIC3, ERLIN2, ETFA, ETFB, ETFDH, EVL, EVPL, EXOC7, EXOSC9, F13A1, F2, FABP3, FABP4, FAH, FAHD1, FAHD2B, FAM120A, FAM120C, FAM3C, FAP, FARSA, FARSB, FASN, FASTKD4, FBL, FBLN1, FBLN2, FBLN5, FBN1, FBN3, FBXO21, FBXO22, FCER1G, FCGBP, FCHO2, FCSK, FDFT1, FDPS, FDX1, FGA, FGB, FGG, FGL2, FH, FHIT, FHL1, FHL3, FIP1L1, FIS1, FKBP11, FKBP1A, FKBP2, FKBP4, FKBP8, FKBP9, FLII, FLNA, FLNB, FLNC, FLOT1, FLOT2, FMNL1, FMNL3, FMOD, FMR1, FN1, FNBP1L, FNDC3A, FOLR1, FRG1, FSCN1, FTL, FTSJ3, FUBP3, FUCA2, FUS, FXR1, FXR2, G3BP1, G6PD, GAK, GALE, GALNT2, GALNT3, GANAB, GAPDH, GAPVD1, GART, GATAD2A, GATD3, GATM, GBA1, GBF1, GBP2, GBP3, GBP4, GBP5, GC, GCA, GCDH, GCLM, GCN1, GCSH, GDI1, GDI2, GEMIN5, GFAP, GFPT1, GFUS, GGPS1, GIMAP4, GIPC1, GIT1, GLA, GLB1, GLDC, GLO1, GLOD4, GLRX, GLRX3, GLRX5, GLS, GLTP, GLUD2, GM2A, GMDS, GMFG, GMPPB, GMPR, GMPR2, GNAI1, GNAI2, GNAI3, GNAO1, GNB1, GNL1, GNL3, GNPAT, GNPDA2, GNPNAT1, GNS, GOLGA2, GOLGA5, GOLPH3L, GOT1, GOT2, GPC6, GPD1L, GPHN, GPI, GPS1, GPX1, GPX7, GRB2, GRHPR, GRN, GRPEL1, GRSF1, GRWD1, GSK3B, GSPT1, GSPT2, GSR, GSS, GSTK1, GSTM2, GSTM3, GSTM4, GSTM5, GSTO1, GSTP1, GSTZ1, GTF2B, GTF2E2, GTF3C5, GTPBP1, GTPBP4, GUK1, GYG1, GYS1, H1-0, H1-1, H1-2, H1-3, H1-4, H1-5, H1-6, H3-3B, H3-4, H3C12, H4C16, H6PD, HACD3, HACL2, HADHA, HADHB, HAGH, HARS1, HARS2, HAT1, HBB, HBD, HBE1, HBG1, HBG2, HBS1L, HBZ, HCCS, HCK, HCLS1, HDAC1, HDAC2, HDGF, HDHD2, HDHD3, HDLBP, HEATR1, HEBP2, HERC4, HEXA, HEXB, HIBADH, HIBCH, HINT1, HINT2, HK2, HKDC1, HLA-A, HLA-B, HLA-C, HLA-DPA1, HLA-DPB1, HLA-DRA, HLA-DRB5, HLA-E, HLTF, HMBS, HMGA1, HMGCL, HMGCS1, HMGN3, HMGN4, HMOX2, HNRNPA0, HNRNPA2B1, HNRNPC, HNRNPL, HNRNPR, HNRNPU, HOOK1, HP, HP1BP3, HPR, HPRT1, HPX, HRG, HSD17B11, HSD17B12, HSD17B8, HSDL2, HSP90AA1, HSP90AB1, HSP90B1, HSPA12A, HSPA14, HSPA1L, HSPA4, HSPA5, HSPA6, HSPA8, HSPA9, HSPB1, HSPBP1, HSPD1, HSPE1, HSPG2, HTATSF1, HUWE1, HYOU1, IAH1, IARS1, IARS2, IDE, IDH1, IDH3A, IDH3B, IDH3G, IDI1, IDUA, IFIT1, IFIT2, IFIT3, IFIT5, IGF2BP1, IGF2BP2, IGF2BP3, IGFBP2, IK, ILF2, ILF3, ILK, IMMT, IMPDH2, INA, IPO4, IPO7, IPO9, IQGAP1, IQGAP3, IRF2BP1, IRGQ, ISCU, ISG15, ISOC1, ISYNA1, ITCH, ITGA1, ITGA3, ITGAM, ITGAX, ITGB2, ITGB4, ITGB5, ITIH1, ITIH2, ITIH3, ITIH4, ITPR2, ITPR3, IVD, JUP, KARS1, KGD4, KHDRBS1, KHDRBS3, KHSRP, KIAA1217, KIF11, KIF13B, KIF1A, KIF2A, KIF5B, KLC4, KLKB1, KNG1, KPNA2, KPNA4, KPNA5, KPNA6, KRI1, KRT14, KRT15, KRT16, KRT17, KRT18, KRT19, KRT20, KRT3, KRT4, KRT5, KRT6A, KRT7, KRT72, KRT75, KRT79, KRT8, KYNU, L2HGDH, LACTB, LAD1, LAMA3, LAMA4, LAMA5, LAMB1, LAMB2, LAMB3, LAMC1, LAMC2, LANCL1, LANCL2, LAP3, LARP1, LARP7, LARS1, LARS2, LBP, LBR, LCMT1, LCN2, LCP1, LDHA, LDHAL6A, LDHB, LEMD2, LETM1, LGALS1, LGALS3, LGALS3BP, LGMN, LHPP, LIG3, LIMK2, LIMS1, LIMS2, LIN7C, LIPA, LLGL2, LMAN2, LMAN2L, LMNA, LMNB1, LMNB2, LONP1, LPXN, LRBA, LRG1, LRP1, LRPPRC, LRRC1, LRRC40, LRRC47, LRRC57, LRRFIP1, LRRFIP2, LSM12, LSM14A, LSM14B, LSP1, LSR, LTBP2, LTBP3, LUM, LUZP1, LYAR, LYN, LYPLA2, LYZ, LZIC, M6PR, MACROD1, MACROH2A2, MAGED2, MAN2A1, MAN2C1, MAOA, MAOB, MAP1S, MAP2K1, MAP2K2, MAP2K3, MAP7, MAPK1, MAPK3, MAPRE1, MARCKS, MARK2, MARK3, MAT2B, MATN2, MATR3, MBD1, MCAM, MCCC1, MCCC2, MCM3, MCM4, MCM5, MCM6, MCM7, MCTS1, MDH1, MDH2, MECP2, MEIS2, MELTF, MEMO1, MESD, METAP1, METAP2, METTL26, MFAP2, MFGE8, MFN2, MIF, MINPP1, MIPEP, MKI67, MMP14, MMP2, MMS19, MMUT, MNDA, MPHOSPH10, MPI, MPO, MPP7, MPST, MPV17, MRE11, MRPL12, MRPL15, MRPL18, MRPL19, MRPL24, MRPL37, MRPL39, MRPL41, MRPL45, MRPL47, MRPL49, MRPS15, MRPS17, MRPS22, MRPS23, MRPS25, MRPS31, MRPS35, MRPS5, MRPS7, MRTO4, MSH2, MSH6, MSI2, MSLN, MSN, MSRA, MT1G, MT1H, MT1M, MT1X, MT2A, MTA1, MTA3, MTAP, MTCH2, MTDH, MTHFD1, MTHFD1L, MTHFD2, MTMR12, MTREX, MTX1, MTX2, MUC16, MVD, MVP, MX1, MX2, MXRA5, MYBBP1A, MYCBP, MYEF2, MYH10, MYH11, MYH9, MYL6, MYL6B, MYL9, MYO1C, MYO1F, MYO1G, MYO5B, NADSYN1, NAGA, NAGK, NANS, NAP1L1, NAP1L4, NAPA, NAPG, NARS1, NARS2, NASP, NAT10, NBEA, NBN, NCALD, NCAM1, NCBP1, NCF1, NCF2, NCK2, NCLN, NDRG1, NDRG2, NDRG3, NDUFA12, NDUFA13, NDUFA6, NDUFA7, NDUFA8, NDUFA9, NDUFAB1, NDUFB10, NDUFB4, NDUFB5, NDUFB7, NDUFB9, NDUFS1, NDUFS3, NDUFS4, NDUFS5, NDUFS7, NDUFS8, NDUFV1, NDUFV2, NEFH, NEFM, NEK9, NENF, NES, NEXN, NF2, NFIA, NFIC, NFIX, NFKB2, NFS1, NHERF1, NHERF2, NHLRC2, NIBAN2, NID1, NID2, NIF3L1, NIP7, NIPSNAP1, NIPSNAP2, NIT1, NIT2, NLRX1, NME1, NME3, NMI, NMT1, NNMT, NNT, NOC2L, NOC3L, NOL10, NOL11, NOL6, NOL9, NOLC1, NOMO1, NONO, NOSIP, NPC2, NPEPL1, NPEPPS, NPLOC4, NPM1, NRAS, NRDC, NSDHL, NSF, NSFL1C, NSMCE4A, NSUN2, NT5C2, NT5DC1, NUBPL, NUCKS1, NUCLEOLIN, NUDC, NUDCD1, NUDCD3, NUDT3, NUDT5, NUFIP2, NUMB, NUP107, NUP133, NUP153, NUP160, NUP205, NUP210, NUP35, NUP37, NUP93, NUP98, NUTF2, OAS2, OAS3, OAT, OBSL1, OCIAD1, OGA, OGDH, OGDHL, OGN, OLA1, OLFML1, OLFML3, OPA1, OPA3, OPLAH, ORM1, ORM2, OSBPL1A, OSGEP, OSTF1, OTUB1, OXCT1, OXSR1, P3H1, P3H3, P4HA2, P4HB, PABPC1, PABPC4, PABPN1, PAFAH1B1, PAFAH1B2, PAFAH1B3, PAICS, PAIP1, PAK2, PAK3, PAK4, PALLD, PANK2, PANK4, PAPSS1, PARK7, PARL, PARN, PARP1, PARP10, PARP14, PARP4, PARP9, PARVA, PAX8, PBX1, PBX2, PBXIP1, PC, PCBP2, PCCA, PCCB, PCDH1, PCDHGA5, PCID2, PCK1, PCK2, PCNA, PCNP, PCOLCE, PCYOX1, PCYT1A, PCYT2, PDCD10, PDCD11, PDCD4, PDCD5, PDCD6, PDCD6IP, PDCL3, PDHA1, PDHB, PDHX, PDIA3, PDIA4, PDIA6, PDK1, PDLIM2, PDLIM3, PDLIM5, PDLIM7, PDPR, PDS5B, PDXDC1, PDXK, PEA15, PEBP1, PEF1, PEPD, PES1, PEX11B, PEX14, PFAS, PFDN5, PFDN6, PFKL, PFKM, PFKP, PFN1, PFN2, PGAM1, PGAM2, PGD, PGK1, PGK2, PGLS, PGLYRP2, PGM2, PGM3, PGRMC1, PGRMC2, PHB1, PHF6, PHGDH, PHIP, PHKB, PHPT1, PI4K2A, PIGS, PIGT, PIN1, PIP4K2C, PITPNA, PITRM1, PKLR, PKP2, PKP3, PLAA, PLCB3, PLCG2, PLEK, PLEKHA5, PLG, PLOD1, PLOD2, PLOD3, PLPBP, PLS3, PML, PMM2, PMPCA, PMPCB, PMVK, PNKP, PNN, PNPO, PNPT1, POFUT1, POLB, POLDIP3, POLR2A, POLR2H, POLR3A, POLR3C, PON1, POR, POSTN, PPA1, PPA2, PPAT, PPCS, PPFIBP2, PPIA, PPIB, PPIC, PPID, PPIF, PPIG, PPIH, PPIL1, PPIL3, PPL, PPME1, PPOX, PPP1CB, PPP1CC, PPP1R12A, PPP1R2, PPP1R7, PPP2R1A, PPP2R2A, PPP2R2D, PPP2R5A, PPP2R5D, PPP4C, PPP4R1, PPP4R2, PPP4R3B, PPP5C, PPT1, PRCP, PRDX3, PRDX4, PRDX5, PRDX6, PRELP, PREP, PRKAA1, PRKACA, PRKACB, PRKAG1, PRKAR1A, PRKAR2A, PRKAR2B, PRKCI, PRKCSH, PRKD2, PRKDC, PRKRA, PRMT1, PRMT5, PROS1, PRP4K, PRPF19, PRPF4, PRPF6, PRPF8, PRPH, PRPS1, PRPS1L1, PRPS2, PRTN3, PRUNE1, PSAP, PSAT1, PSIP1, PSMA3, PSMA5, PSMA7, PSMA8, PSMB10, PSMB4, PSMB5, PSMB6, PSMB7, PSMB8, PSMB9, PSMC1, PSMC2, PSMC3, PSMC5, PSMD1, PSMD10, PSMD11, PSMD13, PSMD14, PSMD2, PSMD4, PSMD5, PSMD6, PSMD9, PSME1, PSME2, PSME3, PTER, PTGES2, PTGES3, PTGIS, PTGS1, PTK2, PTK7, PTP4A2, PTPN1, PTPN11, PTPN12, PTPN23, PTPRC, PTPRD, PTPRF, PTPRS, PTRH2, PUF60, PUM1, PUM2, PUM3, PURA, PURB, PUS1, PUS7, PWP2, PYCR1, PYCR2, PYCR3, PYGB, PYGL, PYGM, PYHIN1, PYM1, PZP, QDPR, QPRT, QRICH1, QSOX1, RAB11A, RAB11B, RAB14, RAB23, RAB2A, RAB2B, RAB31, RAB34, RAB35, RAB3GAP1, RAB4A, RAB6A, RAB6B, RAB7A, RABGAP1, RAC2, RAC3, RAD21, RAD23A, RAD23B, RAD50, RALY, RAN, RANBP1, RANBP2, RANBP3, RAP1A, RAP1B, RAP1GDS1, RAP2B, RAP2C, RASAL1, RAVER1, RB1, RBBP4, RBBP7, RBM10, RBM12, RBM14, RBM17, RBM27, RBM28, RBM34, RBM39, RBM42, RBM4B, RBM6, RBMS2, RBMX, RBP1, RCC1, RCC2, RCN2, RCN3, RCOR3, RDH11, RDH13, RDH14, RDX, RECQL, REEP5, RELA, RELCH, RENBP, RER1, RETSAT, REXO2, RFC3, RFC4, RFC5, RHEB, RHOA, RHOB, RHOC, RHOQ, RHPN2, RIC8A, RIF1, RNASET2, RNF20, RNF213, RNF214, RNMT, RNPEP, RO60, RPA2, RPA3, RPE, RPL14, RPL23A, RPL26, RPL26L1, RPL27A, RPL28, RPL4, RPL6, RPL7A, RPL7L1, RPLP0, RPLP2, RPN1, RPN2, RPS11, RPS13, RPS19, RPS2, RPS27, RPS27L, RPS3A, RPS4X, RPS4Y1, RPS6, RPS6KA1, RPS6KA3, RPS8, RPSA, RRAGA, RRAGB, RRBP1, RRM1, RRM2B, RRP1, RRP1B, RRP9, RRS1, RSF1, RSL1D1, RSU1, RTF1, RTN3, RUFY1, RUSF1, RUVBL1, RUVBL2, S100A1, S100A10, S100A11, S100A13, S100A14, S100A16, S100A2, S100A4, S100A6, S100A8, S100A9, SAA4, SACM1L, SAE1, SAFB2, SAMD9L, SAMHD1, SAMM50, SARS2, SART3, SBDS, SCAMP1, SCARB2, SCLY, SCO1, SCP2, SCPEP1, SCRIB, SCYL1, SCYL2, SDAD1, SDF2, SDF2L1, SDF4, SDHA, SDHB, SDHC, SEC16A, SEC23B, SEC23IP, SEC24B, SEC24C, SEC24D, SEC31A, SEC61A1, SEC61A2, SEC61B, SEC63, SEL1L, SELENBP1, SELENOH, SEPHS1, SEPTIN10, SEPTIN11, SEPTIN4, SEPTIN6, SEPTIN7, SEPTIN8, SEPTIN9, SERBP1, SERPINA1, SERPINA3, SERPINA4, SERPINA6, SERPINB6, SERPINB8, SERPINC1, SERPIND1, SERPINF1, SERPINF2, SERPINH1, SET, SF3A3, SF3B2, SF3B3, SF3B5, SFN, SFPQ, SFXN1, SGPL1, SH3GLB2, SHC1, SHMT2, SHTN1, SIAE, SIL1, SIRT5, SLC16A1, SLC25A1, SLC25A10, SLC25A11, SLC25A12, SLC25A13, SLC25A20, SLC25A22, SLC25A24, SLC25A3, SLC25A31, SLC25A4, SLC25A5, SLC27A1, SLC29A1, SLC2A1, SLC30A9, SLC33A1, SLC34A2, SLC3A2, SLC44A1, SLC44A2, SLC4A1, SLC4A2, SLK, SMARCA1, SMARCA2, SMARCA5, SMARCB1, SMARCC1, SMARCC2, SMARCD1, SMC1A, SMC2, SMC3, SMC4, SMCHD1, SMN1, SMNDC1, SMPDL3B, SMS, SMYD5, SNAP23, SNAP29, SNCG, SND1, SNRPA, SNRPA1, SNRPB2, SNU13, SNX1, SNX2, SNX3, SNX5, SOD1, SOD2, SON, SORBS3, SORD, SORL1, SPAG9, SPARC, SPART, SPCS2, SPCS3, SPG21, SPG7, SPINT1, SPINT2, SPR, SPTA1, SPTAN1, SPTBN1, SPTBN2, SPTBN4, SPTLC1, SQOR, SQSTM1, SRC, SRI, SRM, SRP14, SRP19, SRP54, SRP68, SRP72, SRP9, SRPRA, SRPRB, SRRM1, SRRM2, SSB, SSBP1, SSH3, SSR1, SSRP1, ST13, STAB1, STAG1, STAG2, STAT1, STAT3, STAT5B, STAT6, STAU1, STIM1, STIP1, STK10, STK24, STK3, STMN1, STOM, STOML2, STRAP, STRBP, STT3A, STT3B, STX12, STX18, STX7, STXBP2, STXBP3, SUB1, SUCLA2, SUCLG1, SUCLG2, SUGT1, SUMO1, SUPT16H, SUPT5H, SUPV3L1, SURF4, SUSD2, SWAP70, SYK, SYMPK, SYNCRIP, SYNE2, SYPL1, TACSTD2, TAGLN, TALDO1, TAOK3, TAP1, TAP2, TAPBP, TARDBP, TARS1, TARS2, TATDN1, TBC1D13, TBC1D15, TBC1D5, TBC1D9B, TBCA, TBCB, TBCD, TBL1X, TBL1XR1, TBL3, TBXAS1, TCEA1, TCEA2, TCEAL5, TCERG1, TCIRG1, TCOF1, TCP1, TES, TEX10, TF, TFAM, TFG, TFRC, TGFB1I1, TGFBI, TGOLN2, THBS1, THBS2, THBS3, THNSL1, THOC2, THOC6, THOP1, THRAP3, THSD4, THUMPD1, THYN1, TIAL1, TIMCC, TIMM13, TIMM44, TIMM50, TIMM8A, TIMM9, TIPRL, TJP1, TJP2, TKFC, TKT, TLN2, TM9SF1, TM9SF4, TMCO1, TMED1, TMED10, TMED2, TMED4, TMED5, TMED7, TMED9, TMEM33, TMEM87A, TMLHE, TMOD3, TMPO, TMT1A, TMT1B, TNC, TNFAIP2, TNPO3, TNS1, TNS3, TNXB, TOLLIP, TOMM22, TOMM34, TOMM40, TOMM70, TOP1, TOP1MT, TOP2A, TOR1AIP1, TP53BP1, TP53RK, TPD52, TPD52L1, TPD52L2, TPI1, TPM1, TPM2, TPM4, TPMT, TPP1, TPP2, TPPP3, TPR, TPT1, TRAM1, TRAP1, TRAPPC3, TRIM22, TRIM25, TRIM28, TRIM33, TRIM47, TRIP12, TRIP13, TRIP6, TRIR, TRMT1, TRMT6, TRUB1, TSFM, TSN, TSNAX, TSPAN14, TSPO, TST, TTC1, TTLL12, TTR, TUBA1C, TUBA4A, TUBA8, TUBAL3, TUBB, TUBB2A, TUBB2B, TUBB6, TUBB8, TUBG1, TUFM, TXLNA, TXN, TXN2, TXNDC12, TXNDC5, TXNL1, TXNRD1, TXNRD2, U2AF1, U2AF1L4, UACA, UBAP2, UBAP2L, UBE2D2, UBE2D3, UBE2H, UBE2I, UBE2L3, UBE2L6, UBE2M, UBE2N, UBE2O, UBE2V2, UBE2Z, UBE3C, UBE4A, UBQLN2, UBR4, UCHL1, UCHL5, UFC1, UFD1, UFM1, UGDH, UHRF2, UMPS, UNC119B, UNC45A, UPF1, UPF2, UQCRC1, UQCRC2, UQCRFS1, UQCRH, UQCRQ, URB1, UROD, USO1, USP10, USP13, USP14, USP15, USP24, USP39, USP47, USP48, USP5, USP7, USP9X, USP9Y, UTP14A, UTP15, UTP18, UTRN, VAC14, VAMP8, VANGL1, VAPA, VAPB, VARS1, VASN, VAV1, VBP1, VCAN, VCP, VDAC1, VDAC2, VDAC3, VIM, VPS11, VPS13C, VPS16, VPS25, VPS26A, VPS26B, VPS28, VPS29, VPS33A, VPS35, VPS36, VPS4A, VPS4B, VRK1, VTA1, VTN, VWA1, VWF, WARS1, WARS2, WASHC5, WBP2, WDR18, WDR3, WDR37, WDR5, WDR70, WDR77, WDR91, WNK1, WRNIP1, XPC, XPNPEP1, XPO1, XPO5, XPO7, XPOT, XPR1, XRCC1, XRCC5, XRCC6, XRN2, YAP1, YARS1, YARS2, YES1, YIPF5, YKT6, YME1L1, YTHDF2, YTHDF3, YWHAB, YWHAE, YWHAG, YWHAH, YWHAQ, YWHAZ, YY1, ZC3H15, ZC3HAV1, ZC3HAV1L, ZCCHC8, ZFPL1, ZMPSTE24, ZMYM3, ZMYM4, ZNF185, ZNF207, ZNF326, ZNF384, ZNF512, ZZEF1
Column: 10.1074_M116.060301_mcp.M116.060301-3.xlsx-Table_S9-Unnamed_1
Caption: Supplemental Data

Paper: PMC5217778 (part 3 of 4)
